Source: Rummagene, which extracts columns of genes from supplementary tables. Genes are given as human symbols even where the study used another organism, and not in the table's order.

Genes (7): IL2, IL5, IL6, IL17A, IL3, IL10, IL4
Column: fimmu-06-00207.nxml--Cytokine
Caption: Influenza-specific splenocyte proliferation and cytokine production after two immunizations of unadjuvanted A/Uruguay/7**1**  Summary of influenza-specific cytokine responses in the supernatants of restimulated splenocytes after two immunizations of unadjuvanted A/Uruguay/716/2007 H3N2 split vaccine or AS03-adjuvanted dose-sparing vaccinesIL-2IL-10IL-12IFNγRANTES/CCL5IL-4IL-5IL-17IL-6GM-CSFIL-3MCP-1/CCL3

Paper: PMC4413846
